Gene lists read by software from the paper's tables and supplementary files (Rummagene). Names were converted to human gene symbols, whatever the organism studied; row order is not kept.

Genes (6): FPR3, PLAUR, CD163, SIGLEC1, LPAR5, P2RY12
Column: Table_2.docx-0-Gene; fimmu-11-606164.nxml--Gene
Caption: group, and β-actin was set as internal control. The primer sequences are listed in **Supplementary Table S2**  The primer sequence of each gene  Click here for additional data file

Paper: PMC7779629
